Paper: PMC6544546 (part 2 of 3)
Source: Rummagene, which extracts columns of genes from supplementary tables. Genes are given as human symbols even where the study used another organism, and not in the table's order.

Column: EMS81327-supplement-Supplementary_Table_3.xlsx-Neuron3-gene
Caption: smooth muscle cells (VSM), pericytes, endothelial cells, and immune cells (Fig.1a, Extended Fig.1g and **Supplementary Table3**)
Genes (379): DCLK1, CELF2, ADGRL3, GAD1, RAB6B, PCLO, INA, RAPGEF4, NLGN1, CHL1, SPTBN4, DCC, AGBL4, LRRC7, SCN8A, NBEA, GRM7, LY6H, SPOCK2, ROBO2, KCNQ3, SYN1, NAP1L2, SMYD3, CSMD3, HECW1, MYRIP, KIAA1217, TENM4, SDK1, SLC12A5, CHD5, ARPP21, RBMS3, CACNA1C, TENM3, BCL11A, SLC4A10, KLF12, SNCB, DAAM1, ALK, LRFN5, PTPRR, PPM1E, ELMOD1, GRIK2, FMN2, GABRB2, SLIT2, CDH10, RBFOX1, RBFOX3, PCSK1N, KCTD16, DSCAM, CHRM3, SPAG16, DOK6, SNTG1, DLGAP1, FGF14, PDE4A, NRCAM, ATP2B2, PCDH11X, SHANK2, CAP2, SRRM4, EML6, MCTP1, PLCXD3, ADGRB3, SLC6A17, FRMPD4, ADARB2, PAK3, THSD7A, SLC25A12, KSR2, PLCB1, DPP10, SPTAN1, ERBB4, CLSTN3, SLC38A1, CLVS2, GALNT17, CPEB3, PTCHD4, CCDC85A, TSPYL2, TAGLN3, ZMYM3, DYNC1I1, CLIP3, FSTL5, PAM, FGF13, CADM3, NEGR1, MAP2, LUZP2, RUNDC3B, NXPH1, GALNTL6, DGKI, TIAM1, SYN3, TMEM130, RAB3A, EPHA6, GABBR2, MACROD2, CELF4, GPC6, CCK, SATB1, KCNT2, LRP1B, GABRB1, GRM5, KCNC2, RNF150, SRRM3, ANKS1B, SCN1A, RYR2, LONRF2, CADM2, DPP6, TCF4, UNC80, FRMD4A, CNKSR2, GABRG2, DNM1, PTPRM, NRXN2, SYT14, PRKAR1B, SLC35F1, KCND3, SORBS2, VSTM2A, DAB1, CACNA1B, HS3ST4, ASTN1, NRG1, ADCY2, CALY, SYBU, PCDH15, THY1, GRIA4, CEND1, CSRNP3, PTPRT, NTRK3, STMN3, RIMS1, BRINP3, TSPYL1, KALRN, SEMA6D, FOCAD, GPR158, PLPPR4, BTBD8, CNTN1, CDH18, GRIN1, FLRT2, KCNIP4, NHS, KCNH7, OLFM3, ASTN2, GRIK1, PAK5, SLC2A13, KCNH1, LINGO2, ARL4C, NRXN1, GRIA2, KCND2, KCNMA1, CRACD, ATCAY, GABRB3, ROBO1, CACNA1D, LARGE1, SCN2A, SGCZ, ELAVL2, USP11, MYCBP2, SORCS1, ABAT, MYO16, MDGA2, ATP1A3, SLC8A1, CNTNAP2, OSBPL6, GRIA3, ZNF804A, KCNJ6, GRID2, PKNOX2, DLGAP2, MYT1L, OSBPL3, SNAP91, ADAM22, ST6GALNAC5, ADAM23, FRY, ATP8A2, VWC2, IDS, SEZ6L, ENTREP2, ESRRG, INPP4B, RASAL2, CACNA2D3, GRIN2B, CPLX1, MAST4, TSPAN7, CIT, XKR4, CNTNAP5, RGS7, SEPTIN3, PHACTR1, PCDH7, PRKCE, SYP, TOX, JPH4, KCNQ5, RALYL, PRKAA2, DNER, GRK3, ZNF804B, SCAMP5, RORA, KCNAB1, SNRPN, ATRNL1, PTPRO, EPHA5, ERC2, HS6ST3, FRRS1L, NRXN3, CSMD1, GAD2, ZMAT4, TMEM178B, UNC79, OXR1, DGKB, LRRTM4, RAB3C, GRIA1, OPCML, SYT1, TARBP1, CAMK2B, C8orf34, SV2A, CHSY3, THRB, SCG2, STRBP, CERS6, CNTN5, AHI1, SETBP1, ARNT2, GRIP1, RIMS2, ZNF385B, CDH13, CALN1, LRRC4C, PRKG1, KCNB2, SNAP25, NTRK2, MEF2C, GRIN2A, LSAMP, BASP1, CPLX2, NCALD, CDK14, GABRA1, PLXNA4, RPH3A, NAP1L3, FAM135B, TENM2, PDE4D, SLC44A5, PREPL, CACNB2, TMEM132D, ZNF385D, CNTN4, GABRG3, TMEM232, FBXL17, RUNX1T1, NALF1, TMEM108, STXBP1, XKR6, KCNJ3, CACNA1A, NAPB, CYFIP2, FGF12, GNAS, SLC6A1, ELAVL4, TUSC3, CACNB4, SEZ6L2, CDH12, AMPH, ADGRL2, SYNE1, PODXL2, SCN3A, UNC5D, MMP16, NOL4, RGS6, GABRA4, CDH9, GUCY1B1, NETO1, EFNA5, GPM6A, ANKRD30BL, SULT4A1, PCNX2, ANKRD26, PTPRN2, TENM1, SYNPR, PCSK2, KHDRBS2, MGAT4C, TAFA2, DIRAS1, SYN2, STXBP5L, AFF3, NDRG4, HCN1, KAZN, NMNAT2, CADPS, ARHGAP44, PDE10A, NRG3, CCSER1, TMEM132B, SHISA9, ADCY1

Column: EMS81327-supplement-Supplementary_Table_3.xlsx-Neuron4-gene
Caption: smooth muscle cells (VSM), pericytes, endothelial cells, and immune cells (Fig.1a, Extended Fig.1g and **Supplementary Table3**)
Genes (452): NECAB1, SLC9A6, GRIN1, CKB, DDX24, UBE2N, DKK3, CYCS, SCN1A, MLF2, ATP6V1E1, DCLK1, ATP6V0E2, BEX4, PSAP, EIF1AX, CHGA, BBLN, LARP1, RAB3A, YWHAG, OXR1, NDRG4, WASL, ENTPD6, PIK3R1, NRXN2, UCHL1, BTBD8, CALM1, MAP7D2, CAMSAP2, NSF, MRFAP1, FEM1B, SAP18, ARPP19, COX6C, HSPH1, CHCHD2, PRKAR1B, ARF1, PEBP1, SCN2B, MAP2, SARAF, SCAMP5, SYNGR3, COX4I1, ZMAT3, NBL1, MAPK8IP3, SPRYD3, PITHD1, MAP1LC3B, MAP1LC3A, SNCB, ATP5MJ, RAB3C, SYT4, PGRMC1, VPS35, TUBB2A, ACTR2, LMO4, RTN3, CLTB, NRGN, IDS, GAPDH, G3BP2, NCALD, SYBU, ATL1, TSC22D1, SNCG, CLSTN1, RAP2A, ATP1A3, RBFOX3, ATP6V1A, RBX1, LMBRD2, FAM217B, NUDCD3, PRKCB, MAPK1, UBQLN2, NDRG3, GABRA1, SLC2A13, ZNF483, YWHAE, CAMK2N1, BEX5, RAN, SYN1, CHD5, PCSK1N, PRRT1, NELL2, FBXW7, SCRN1, MRPS21, HSP90AA1, KIF21A, PURA, TSPAN7, UQCR10, SLC22A17, NDUFA1, GABRB2, RPH3A, NAP1L5, RANGAP1, CAMK2B, CALY, PTPRN2, ELAVL4, GABARAPL1, TAGLN3, OCIAD1, GAS7, CABP1, B4GAT1, LY6H, CELF4, LMO3, PACSIN1, ZBTB18, YWHAB, REEP5, SPOCK2, EFR3A, NAP1L2, VGF, FXYD7, GRINA, KLHDC3, APLP2, CPLX2, SATB1, FAIM2, ATP5MF, MAP1B, CDK5R1, ATP5MK, ATP5F1D, TMEM160, BEX1, SNAP91, BASP1, CYRIA, GNAO1, CD99L2, SEZ6L2, CAB39, DYNLL2, GABRB3, SCN2A, SV2B, ADCY1, SCG5, RTL8C, GNG3, NPTXR, ATP6AP2, KIF3C, CCDC85B, CCNI, EFHD2, TMX4, TMOD2, TPI1, DYNC1H1, PJA2, LDHA, CPLX1, ITPR1, FRRS1L, THY1, SIRPA, NEFH, YPEL3, AP2S1, SLC12A5, SNCA, USP11, SV2A, ATP5IF1, EPHB6, WASF1, TUBB, PLD3, CLTC, NEFM, NTRK2, DYNLRB1, PDXK, SKP1, ATP6V0D1, PRNP, RAB6B, TUBB4B, ADAM23, KIAA1549L, CAMK2G, GUCY1A2, RHBDD2, VDAC1, REEP2, UQCRB, PRKCE, LDHB, GHITM, KLC2, CTBP1, DPYSL2, KIFAP3, UQCRH, GLS, CCK, SLC38A1, DNM1, NCEH1, SCOC, ADGRL1, AASDHPPT, EID1, SULT4A1, PTPRN, ENC1, IPO7, ENO1, IQSEC1, FAM168B, PKM, ASPNAT, PI4KA, GPX4, MAST3, SNU13, CHCHD10, NEUROD2, ABR, RGS4, EIF1B, HSP90AB1, ALDOA, SYT11, BRK1, PAK1, ZFAND5, EIF5A, OLFM1, PIP4K2B, CHMP4B, PYGB, SUMO3, RNF11, OAT, TMEM14A, ATP5F1B, ELAVL2, TLE5, STX1B, SLC17A7, MLLT11, AMPH, TUBA1B, KIF1A, RTN4, BEX3, ATXN7L3B, MAP2K1, EIF4A2, RETREG2, KCNAB2, TMA7, ATP5F1A, MICU3, SNX10, DSTN, CADM3, SLC6A17, PIN1, RTN1, TCEAL2, CAP2, NPTN, NMNAT2, GRIN2A, ATP6V1F, LONRF2, GAP43, CSRNP3, DNAJC5, YWHAH, MAP9, CLSTN3, PPP2R1A, GABBR2, SYNJ1, PTMS, CISD1, ISCU, GNB1, NDFIP2, ATP6AP1, MAPRE3, INPP5F, PTK2B, WBP2, GUCY1B1, SYNGR1, CLU, RAB11FIP4, ACO2, SOD1, MORF4L2, FKBP8, TOMM20, NRN1, BEX2, CBX6, SERINC1, ARHGDIG, MAPK8IP2, DYNLL1, TMEM130, SNAP25, DDAH1, CREG2, PINK1, PHYHIP, CAMLG, ARL6IP5, NAP1L3, GFOD1, CDIP1, STXBP1, NAPB, PGK1, ARL8B, COXFA4, SLC25A4, SCN8A, SLC39A10, PDP1, NCKAP1, KIF3A, CLIP3, NLRP1, SYT1, TSPYL4, HACD3, SEPTIN3, SCN1B, RNF187, COX7C, ATP2A2, ATP5MC3, MAGED1, STMN3, NAPA, MDH1, PREPL, KCNB1, ATP2B2, CYFIP2, ITM2C, SNRPN, ACOT7, PPP3CA, PAK3, CHN1, GNAS, NUAK1, AKAP11, TUBA4A, CEND1, BSN, DNAJB14, PGM2L1, UBE2V2, CA11, NUDT3, PPP3CB, SH3GL2, NEFL, SLC25A3, TSPYL1, RCAN2, PTPA, TMSB10, ATP9A, CANX, ATP1B1, CALM3, GDI1, MAP1A, SCG2, PPP2R2C, ENO2, YWHAZ, SCAMP1, TSPYL2, SYP, MORF4L1, BNIP3, VSNL1, CDC50A, HK1, GOT1, SPARCL1, CTXN1, CLSTN2, FLOT1, ATP6V0A1, UBE2QL1, GABRG2, HINT1, WDR82, NDFIP1, MEF2C, NPTX1, INA, EEF1A2, TOLLIP, ATP2B1, SPTAN1, DIRAS1, USP22, PCDH7, DGKZ, CSDE1, ZYG11B, CAMK2A, SELENOW, SERPINI1, TXN, GPM6A, COX6B1, KIF5A, NDUFS5, STMN2, GRIN2B, CPE, DIRAS2, RAC1, SUB1, TMEM59L

Column: EMS81327-supplement-Supplementary_Table_3.xlsx-Neuron5-gene
Caption: smooth muscle cells (VSM), pericytes, endothelial cells, and immune cells (Fig.1a, Extended Fig.1g and **Supplementary Table3**)
Genes (351): FXYD7, FRRS1L, THRB, SPTAN1, SYT4, UNC79, CACNA1C, PCDH7, DIRAS2, RGS7, PDE4D, TAFA1, SNCB, ARHGAP32, TUBA1B, NEGR1, PEBP1, LRRTM4, TMOD2, PAK1, SLC4A10, ATP5IF1, NEFM, R3HDM1, GABARAPL1, LY6H, RGS4, TUBB4B, CAMK2G, GRIA1, ITPR1, RORB, VDAC3, LMO4, NDUFA5, USP11, DDX24, SNRPN, RTN1, PDP1, HS3ST4, ANKS1B, GLRB, CACNA2D3, PRKAR1B, FGF12, ATP6V1A, CNTNAP5, EIF1B, CPLX1, NLRP1, TSPAN13, NRCAM, THY1, H2AZ1, CLSTN1, COX4I1, HOPX, CADPS2, RIMS2, PINK1, RGS6, ATP5MF, SYNPR, YWHAH, ATP6V1E1, TUBB2A, SEPTIN11, CERS6, SORCS1, GRIN2B, TPI1, BSN, GNAS, ROBO2, STMN2, ATRNL1, SV2B, LINGO2, SCN8A, TCEAL2, ISCU, EFNA5, CPLX2, COXFA4, STX1A, SYBU, KCNB1, PRKCB, NAPB, SULT4A1, GABRB2, DYNLRB1, PKM, FMN2, GABRA1, KCNC2, ATP5MK, MDH1, MYH10, BEX3, ZNF804B, CDH12, RBFOX3, GABBR2, SCG5, CELF2, LDB2, PHACTR1, GOT1, ADAM23, ENO2, CDH10, PTPRR, TAFA2, OLFM3, TCEAL5, KHDRBS3, PI4KA, KSR2, ATP5MJ, CABP1, DKK3, UQCRH, STXBP1, KIAA1217, SCN1A, PCLO, CACNA1B, PLCB1, SRRM4, PHYHIP, FBXW7, FOXP2, PGM2L1, RPRML, STMN3, CADPS, CAMK2A, CA11, POU6F2, SCN2A, OXR1, RIMS1, KCNQ3, SYP, TMEM14A, CNKSR2, OPCML, NELL1, NAP1L5, NRG1, CLSTN2, OCIAD1, AGBL4, ZNF385B, KIF5A, MCTP1, GABRG3, MYT1L, ATP5MC1, STXBP5L, SNCA, HINT1, EPHB6, ATP2B1, LRRC7, SH3GL2, GABRG2, LONRF2, SNAP25, TAGLN3, HECW1, NBEA, PCSK2, NRN1, PTPRT, SRP14, BEX5, ARPP21, AHI1, TOX, IL1RAPL2, FGF14, OLFM1, SNU13, COX7C, SLC25A4, GRIN2A, DCLK1, KIAA1549L, CCSER1, ZMAT4, NPTX1, CAMK1D, EIF4A2, KCNIP4, LDHB, TMEM59L, SYT1, KALRN, COX6C, ADGRL2, BEX2, CRACDL, PCP4, CNTN5, NDUFS5, SLC25A3, UNC80, SYT5, GRM7, GPR22, RAN, NRGN, CKB, FRMPD4, TMEM160, CHGA, NELL2, PCSK1N, SNCG, COX5A, TXN, DPP10, TUBA4A, ERC2, SPARCL1, DGKI, SCN3A, YWHAB, RAB3A, NRXN1, CHGB, CNTNAP2, NDUFC2, SNTG1, KHDRBS2, TTC9B, DLGAP1, FAT3, NETO1, KCNH7, CISD1, ELAVL4, PAK5, KCNMA1, SCG3, ATP6V1D, AMPH, CEND1, NGEF, KCNQ5, BEX1, SLC8A1, UCHL1, NALF1, DYNLL1, SATB2, ARHGDIG, SLC35F3, RBFOX1, BASP1, MAPK10, CELF4, MEF2C, CSMD3, NSF, CHCHD10, B4GAT1, ATP5F1B, ATP5F1A, SYN3, ENC1, ICA1, CDH18, YWHAG, CALM3, GHITM, CALM1, TENM2, CHRM3, KCTD16, RAP1GAP, GAP43, LRFN5, SYN2, CPE, RAPGEF4, CNTN4, RALYL, CAMKV, CACNB2, UNC5D, PPP3CA, BMPER, CREG2, CSMD1, SOD1, GRIA2, RYR2, LMO3, GNG3, SEZ6L2, MLLT11, SNX10, ATP1A3, VSNL1, TSPAN7, PTPRN2, ATP2B2, PACSIN1, MAP1B, MAP2, MDGA2, ATP6V1F, FOCAD, TRHDE, ZNF483, CHN1, NMNAT2, ATP5MC3, NCALD, MRTFB, CACNB4, GRM5, TMEM130, BEX4, CYFIP2, NRG3, EPHA4, ATP8A2, FSTL4, CAP2, GABRB3, NEFL, ADCY1, PAK3, CTNNA2, CALY, ALDOA, RAB6B, ATP5PF, CAMK2B, DNM1, CCK, MLIP, SNAP91, ACOT7, CACNA1E, SV2A

Column: EMS81327-supplement-Supplementary_Table_3.xlsx-Microglia_Macrophages-gene
Caption: smooth muscle cells (VSM), pericytes, endothelial cells, and immune cells (Fig.1a, Extended Fig.1g and **Supplementary Table3**)
Genes (155): RNASET2, CSF1R, ZFP36, PADI2, MED13L, MEF2A, MARCKS, SLC9A9, APBB1IP, TGFBR1, SLCO2B1, A2M, IFNGR1, DSCAM, SDCCAG8, FYB1, RGS1, TXNIP, MBNL1, FGD4, TBXAS1, SSH2, GLDN, ANKRD44, CAPZB, ARL15, SYNDIG1, NHSL1, LYN, PLXDC2, RPS28, NUPR1, BHLHE41, LPP, ARHGAP22, ARHGAP24, ACSL1, ABR, NAV3, JUNB, SNX29, RHBDF2, MAML2, MITF, DOCK4, LHFPL2, CTSZ, GNAQ, SLC8A1, TMSB4X, ATG7, DOCK8, S100A11, ADAM28, FCHSD2, OXR1, CEBPA, GPX1, SAMSN1, LIMS1, SFMBT2, CD81, JAZF1, LDLRAD4, DUSP1, CXCR4, RASAL2, PIAS1, CEBPD, ARHGAP26, CTSB, NPL, FRMD4A, CYRIB, CELF2, ZFHX3, LY86, INPP5D, RPL35, ATP8B4, SRGAP2, RPS17, APOE, DIAPH2, ITPR2, EPB41L2, CYBA, RB1, GPNMB, SAT1, CSF2RA, MSR1, RPL41, CHST11, GNB4, MAML3, RAPGEF1, ARHGAP15, RPS19, RPS29, BNC2, KCTD12, CPM, ETV6, HERPUD1, C3, AOAH, GNA13, MGAT4A, AKAP13, C1QA, ST6GAL1, LAPTM5, KCNMA1, ELL2, HDAC9, RUNX1, SPP1, RPL18, GAB2, FKBP5, HIF1A, FOXN3, FTL, SYK, CD74, SRGN, PTPRC, PSAP, PDE3B, HS3ST4, DISC1, RAD51B, RPLP1, TREM2, RBM47, TYROBP, SORL1, RPL13, C1QC, IFI16, OLR1, KCNQ3, ZFP36L1, ASAH1, DOCK2, ZFP36L2, BMP2K, C1QB, RPL27A, PTPRJ, MEF2C, SLC1A3, APOC1, LRMDA

Column: EMS81327-supplement-Supplementary_Table_3.xlsx-Pericytes-gene
Caption: smooth muscle cells (VSM), pericytes, endothelial cells, and immune cells (Fig.1a, Extended Fig.1g and **Supplementary Table3**)
Genes (380): TSC22D3, COXFA4L2, CREM, HES1, SLC6A1, RAPGEF1, SLC7A5, UTRN, CYTH3, VIM, ETS2, LZTS1, CD59, EMP2, AKAP12, PTPRB, CTBP2, IFI27, ID1, TPM1, ANO2, TESC, BMPR2, TPT1, NXN, MIDN, NEDD9, COX5B, CYB5R3, C1QTNF1, ACTB, COX7B, GRM8, POLR2L, CDC42EP4, THSD4, NID1, LPP, PTMS, ATP1A2, IER2, CCDC85B, SEMA5A, LRCH1, CEBPB, EPS8, GPC5, KCTD12, COL4A1, HERPUD1, KLF12, STOM, KLF2, ITGA1, ARHGAP29, MYL12B, ROCK2, FAM107A, HEG1, IFI6, RPL28, RPS15, CD63, GPX3, RBMS1, RHOB, SLC3A2, ETS1, CLDN5, CPM, SH3BGRL3, LAMA2, JCAD, WWTR1, NOTCH3, LRMDA, UBL5, MEF2A, INPP4B, LHFPL6, PLCB4, MAML2, SEC14L1, PLAC9, RRAS, SMCHD1, CYBA, TIMP3, LGALS1, IMMP2L, ERG, NR2F2, TMEM123, PDXK, MYL9, JAK1, RPL27A, SELENOM, RPLP2, FOS, TFPI, GNAI2, RPL37A, RPS19, PPFIBP1, ZFHX3, CALD1, FSTL1, ENG, COL4A2, COBLL1, SPTBN1, TAGLN, PDLIM5, FRMD3, CRIM1, SIK2, GJA4, A2M, SGIP1, PAM, COL5A3, IGFBP7, RPS17, CLIC1, TINAGL1, ARHGAP31, GNG11, YBX3, MCL1, RPS27A, EGFL7, TAGLN2, RPL35A, LAPTM4A, EHD2, RHOA, PDE7B, NR4A1, TACC1, TIMP1, SLC38A11, NDUFB7, OST4, SLC30A10, CACNA1C, PDZD2, FEZ2, RPL10, CPE, TSC22D1, IL6ST, ELOB, MSN, COX6C, PTH1R, MYL6, RPS7, PSMA7, GGT5, UBC, ANXA2, BGN, RELL1, EGR1, FAU, AGRN, SLC12A7, SVIL, POMP, ATP1B3, CAVIN3, ABCC9, GNG5, BST2, SERF2, DCN, COX7A1, ITM2A, RPL41, HES4, SPARCL1, GMDS, ABCB1, ACTG1, MYL12A, CST3, ARHGAP42, ARL15, MGLL, ELL2, FN1, IGF2, EBF1, DACH1, TPM4, ID3, CAVIN1, S100A10, STAT3, ESYT2, SLC39A10, CAVIN2, PDE8B, AKAP13, ITIH5, CD99, TPM2, SPOCK2, VAMP5, ARHGAP10, SPARC, KLF9, SORBS2, PLEKHG1, CFH, C2CD2, COL18A1, BTBD9, CDKN1A, BCAM, PECAM1, NBL1, B2M, RPL7A, COLEC12, SLC2A1, PTN, RPS16, TMSB10, HIPK3, SLC7A1, ALDOA, SERPING1, BSG, SYNE2, UQCR11, MECOM, EPAS1, RBM17, SLCO2B1, RNF152, HIGD1B, NEBL, NDUFA1, RPL13, ISYNA1, RPS11, ZEB1, NBEAL1, FOSL2, ADIRF, GRAMD2B, RPLP1, CDK2AP2, TNS1, RPL18, SLC2A3, TBC1D4, RPL35, DUSP1, PODXL, LAMB2, LEF1, ATP5F1E, SERPINB6, RPS27, CEBPD, CNN3, FAM13A, CCDC3, PHLDA1, UBA52, S100A11, ACTN4, ISG15, PRKG1, FLI1, RHOC, UACA, NOSTRIN, MYO1B, RAMP2, AXL, TNS2, S100A6, RPS15A, TUBB4B, CRIP2, NHERF2, PTPRM, TM4SF1, FLNA, ABCG2, PTPRG, ELOVL7, PDE10A, IGFBP4, CCDC50, PCBP3, NAA38, ACTN1, FLT1, SLC6A12, ITGA6, RPL18A, ZBTB38, EDN1, RPL13A, CSTB, EEF1A1, ANXA5, ZFP36, RPS23, JUNB, RPL27, ARHGEF12, IFITM1, PER1, MYH9, VWF, C11orf96, ANKRD37, RASAL2, RPS28, TGFBR2, GALNT18, DDIT4, RPL8, RPL24, ZFP36L1, PRELP, RPL9, CAV1, MAP4, ARHGEF7, MAST4, PTEN, HSPB1, PDGFRB, PTPN12, LAMC1, PRKCH, RBPMS, RPS14, DLC1, COX7A2, C12orf57, PARD3, VCL, RPL36, DSTN, ADGRF5, FNDC3B, NFKBIA, IFITM3, SLC20A2, MFGE8, RPL3, COL6A2, HCFC1R1, RBMS3, ARPC1B, KCNT2, JUN, BTG1, RORA, PITPNC1, ECE1, GSTP1, NUPR1, GADD45B, RPS20, SDCBP, PDE3A, TGM2, TXNIP, BHLHE40, PTTG1IP, ATP10A

Column: EMS81327-supplement-Supplementary_Table_3.xlsx-Endothelial_cells1-gene
Caption: smooth muscle cells (VSM), pericytes, endothelial cells, and immune cells (Fig.1a, Extended Fig.1g and **Supplementary Table3**)
Genes (376): MRTFB, NEDD9, MYL12B, RBMS3, LEF1, RBMS1, CAVIN2, RPL14, JUNB, PLSCR1, DSTN, TM4SF1, S100A10, RPL37, KAT6A, BSG, UQCR11, ERG, IGFBP7, RPS28, MAST4, IFITM3, S100A11, CYB5R3, VCL, ID3, CLIC4, IRAK3, ZFPM2, CAVIN1, RBMS2, DOCK9, SRARP, DUSP1, STOM, USP6NL, FOS, CLIC1, UACA, ZFP36L1, RPL37A, NEBL, HIPK3, RASAL2, A2M, CCDC85B, RPL18, FLT1, ST6GALNAC3, SOS1, EPAS1, SCARB1, EXOC6, CD46, SLC7A1, JCAD, IL4R, GPCPD1, MYL12A, EMCN, CCDC50, RHOB, RPS23, ABCB1, PARP14, RAB11A, RPS18, RPL35A, CRIM1, MCL1, FLNB, LGALS1, TPT1, FN1, UBC, CGNL1, ETV6, AFF1, SLC16A1, SYNE2, SAT1, ARL15, MYO10, GMDS, SLC39A10, NHERF2, RPL18A, ATP6V0E1, FLI1, BBS9, B2M, RPS20, UBA52, RPS11, TIE1, PALMD, ADIRF, ZFP36, SERF2, PTPN14, ARHGAP31, RIMKLB, CST3, NR4A1, MYO1E, ASAP1, PODXL, TEAD1, RHOC, NKTR, TGM2, TMSB4X, ROBO4, PPA1, ITGAV, ICAM2, SPARCL1, SLC30A1, JAM2, GADD45B, RPS27A, ARHGEF12, TPM1, RIN2, RPLP2, RPS14, CCN2, RAPGEF2, FNDC3B, SORBS2, GNG11, PON2, CNOT6L, ITM2A, LAPTM4A, RPL9, RPL28, LRRC32, TRIO, ANKS1A, SLC3A2, PDLIM5, FOSL2, RPL13A, RBFOX2, KLF4, IFITM1, CSTB, TMSB10, RPL34, DUSP6, EMP2, COXFA4L2, ISG15, ITGA1, POMP, CCN1, PICALM, KTN1, EDN1, CDC37, TMEM123, ENG, RPL3, ARHGAP26, IER2, S100A13, BTNL9, PTPRB, MYRIP, PLXNA2, KLF7, JUN, ELOVL7, SMARCA2, LMBR1, ATP5F1E, NAMPT, SPOCK2, CREM, ESYT2, RPL27, ANXA5, MSN, SLC38A5, RPS19, TACC1, ST6GAL1, PTTG1IP, CRIP2, INSR, KLF2, TSHZ2, RGS3, FAM107A, BTG2, SGPP2, TNS1, SLC2A3, FXYD5, LGALS3, WWC2, SORBS1, ST8SIA6, ATP10A, CADPS2, RPS17, LHFPL6, ZBTB38, RAMP2, RPL35, BMPR2, ACTB, RPS7, CDH5, SPTBN1, AKAP12, PRKCH, RPL36, IFNGR1, NFIB, COL4A2, UTRN, IGF1R, IL6ST, EEF1A1, RPS15, SVIL, PTPN12, EIF4G2, TSC22D1, ACTG1, SERTAD1, TAGLN2, CCNY, IFI6, RPS29, TPM4, RNASE1, MFSD2A, SLCO2B1, ABLIM1, RPL41, SLC1A1, MYL6, KLHL5, ACTN4, HERPUD1, RAC1, NOSTRIN, LDLRAD3, HEG1, PREX2, RPL13, PLAT, UQCRQ, GPX1, RPS8, CFLAR, VSIR, CLDN5, KIF5B, CSNK1A1, TANC1, SLC2A1, PDE10A, SEC14L1, RPS15A, COX7A1, PDXK, FEZ2, COBLL1, BST2, AFDN, VIM, ZEB1, RAPGEF4, RPL23, RPL38, RPS27, TIMP3, STX12, GPR85, PLPP1, SAMD4A, SYNE1, THSD4, S100A6, EBF1, PPFIBP1, CD63, NFKBIA, CTTNBP2NL, AGFG1, GSTP1, LRMDA, RPS21, S1PR1, CPD, SERPINB6, ARHGAP29, EVA1C, THSD7A, GNAI2, PITPNC1, RPS6, PTMS, ELF1, TMEM132C, PTPRG, RPL7A, HES1, SPARC, ITGA6, RPL24, CD59, HYAL2, RPS9, RPL10, RB1, KCTD12, EGFL7, YBX3, RAPGEF1, ETS2, ID1, VAMP5, CALD1, BHLHE40, VWF, MEF2A, SMCHD1, RNF19A, RPLP1, CEP112, FOXP1, ADGRF5, MIDN, GRB10, CEBPD, CPNE8, SLC7A5, TGFBR2, GALNT18, IFI16, IFI27, PLEKHG1, HERC2, RGCC, RPL27A, RPL6, WWTR1, RPL29, PAM, RNF144B, POLR2L, PECAM1, TCF4, JMJD1C, RELL1, MYH9, PTPRM, NXN, SRGN, MECOM, LRCH1, ADGRL4, LMO2, CHSY1, TBC1D4, RPL8, ABCG2, SDCBP, LIMS2, RUNDC3B, ANO2

Column: EMS81327-supplement-Supplementary_Table_3.xlsx-Endothelial_cells2-gene
Caption: smooth muscle cells (VSM), pericytes, endothelial cells, and immune cells (Fig.1a, Extended Fig.1g and **Supplementary Table3**)
Genes (133): ABCB1, SLC2A3, RPL13, PEA15, CRIP2, RPL35, SLC2A1, RPS15A, EGFL7, TAGLN2, FLT1, SPARC, ID3, VWF, BACE2, STOM, SLC26A3, ESYT2, CCDC85B, DNAJA1, FTL, UPP1, ERG, LHFPL6, EPAS1, RPS29, HSP90AB1, RPS28, HSPH1, BST2, SERF2, RPS26, CDKN1A, BSG, TGM2, PTPRG, RPL13A, RASGEF1B, MAFF, YBX3, TMEM123, FAM107A, A2M, GAPDH, MSN, CRIM1, RPS19, SLC3A2, GNG11, MCL1, TMSB10, CLU, RPL8, CST3, ACTG1, SLC7A5, SRGN, TGFBR2, VIM, ZFP36L1, ELOVL7, ADGRF5, VAMP5, SOD2, CEBPD, LRRC32, SLC7A11, ENG, RPS5, RGCC, HSPD1, FOSL2, HSPB1, RPL41, RBMS3, HSPA1A, PODXL, RPL28, RPS27, RPL18, HSP90AA1, SELENOW, HSPA5, S100A6, SH3BGRL3, DUSP23, ADIRF, FOS, PGK1, MYH9, CD59, RPL27, TIMP1, RPL21, IFITM3, NUPR1, RPL37A, ST6GALNAC3, TM4SF1, WARS1, RPS17, CLDN5, IGFBP7, MECOM, NHERF2, RPS16, TPT1, ITM2A, RPS20, SQSTM1, DUSP1, WWTR1, FAM167B, TCF4, LGALS1, SAT1, IFI27, PTGES3, RPL36, SDCBP, GPX1, HSPA1B, SOCS3, RHOC, PTPRM, AKAP12, DNAJB1, CD63, UBC, ETS2, SERPINH1, TSC22D1, RPLP1

Column: EMS81327-supplement-Supplementary_Table_3.xlsx-Immune_cells-gene
Caption: smooth muscle cells (VSM), pericytes, endothelial cells, and immune cells (Fig.1a, Extended Fig.1g and **Supplementary Table3**)
Genes (110): RPS6, RPS9, RPS18, B2M, RPL13A, BTG1, RPS27A, JUNB, PFDN5, RPS23, RPLP2, RPL23, RPS4X, RPL27A, MBNL1, EEF1A1, SARAF, SRGN, RPS28, EEF1D, RPL10, RPS21, RPS12, SKAP1, CCL5, CBLB, RPS8, SLC25A6, RACK1, JUN, RPL11, RPLP0, RPL19, RPS5, PFN1, RPS27, RPL36, NACA, RPS14, RPL35A, NCOR2, RPS11, ANKRD44, RPLP1, RPL10A, TXNIP, EIF1, RPS16, FYN, RPL24, RPS26, RPS2, RPS3, RPL8, RPL31, RPL18A, TMSB4X, RPS24, RPS15A, SAT1, BCL11B, RPS19, RPL37A, RPL3, RPSA, RPL27, RPL28, VIM, PCBP2, RPL14, RPL37, RPS17, TPT1, RPS3A, RPL41, RPL35, SMCHD1, RPS13, CD74, RPS7, ARHGDIB, RPL13, PTPRC, LAPTM5, RPS29, EEF2, RPL32, RPL12, RPL23A, RPL5, PARP8, ARHGAP15, HSP90AA1, ZFP36L2, PTMA, RPL9, H3-3B, RPL34, BCL2, RPS15, RPL29, RPS20, RPL21, RPL4, RPL6, RPL7A, RPL7, RPL18, RPL30, CXCR4

Column: EMS81327-supplement-Supplementary_Table_3.xlsx-Macrophages-gene
Caption: smooth muscle cells (VSM), pericytes, endothelial cells, and immune cells (Fig.1a, Extended Fig.1g and **Supplementary Table3**)
Genes (147): CD44, RPL19, ANXA2, RPLP1, ATP6V1G1, RPL14, RPS18, JUNB, RBM3, CD37, LGALS3, SLC25A6, PTMA, RPS14, EIF3H, RPS19, ARPC2, ANXA1, RPL7A, IFNGR1, RPL12, ALDOA, SPI1, ACTB, ITM2B, HIF1A, COTL1, CIRBP, JARID2, ATP6V0B, RPS5, FTL, RPL13A, G0S2, RPS3A, ARRB2, FXYD5, S100A10, RACK1, RPL8, ARPC3, RPS2, RPS12, ARPC1B, CNBP, CDC42, SLC25A5, S100A6, SH3BGRL3, LYN, ATP2B1, DDX5, COX4I1, CXCL8, SOD2, RHOA, H3-3B, CST3, RPL21, LSP1, ARF6, FOS, SDCBP, RPL7, S100A4, PFN1, MACROH2A1, TMSB10, FTH1, CFD, EEF1D, NACA, PCBP2, CLIC1, EVI2B, LAPTM4A, TYROBP, RPS15A, CEBPD, BTG1, RPL32, SAT1, BTF3, RPS4X, EEF2, CD74, SAMSN1, CD63, EIF3E, RPL29, RPL10, TIMP1, SRGN, LYZ, RPL5, RPL10A, GAPDH, PFDN5, PSAP, RPS9, TKT, ARHGDIB, AP1S2, NAMPT, RPL6, ACTG1, LAPTM5, UBC, RPL3, CD86, UBE2D3, RPL18A, FCGRT, RPS27A, ZEB2, CEBPB, GPX1, VIM, LGALS1, VSIR, RPL9, RPL13, EMP3, LST1, B2M, RPL11, RPL4, RPL34, RPLP0, RPS7, SRSF3, TMSB4X, CYBA, RPS3, RPS8, SNX3, YBX1, GSTP1, AIF1, DUSP1, PTPRC, EIF1, TPT1, FCN1, HNRNPA0, RPS6, TSPO

Column: EMS81327-supplement-Supplementary_Table_3.xlsx-Vascular_smooth_muscle-gene
Caption: smooth muscle cells (VSM), pericytes, endothelial cells, and immune cells (Fig.1a, Extended Fig.1g and **Supplementary Table3**)
Genes (102): TIMP3, BGN, IGFBP6, PARD3, COL6A2, MDGA2, IGF2, LPP, TIMP1, FLRT2, FN1, ITIH5, TGFBR2, ABCA9, CFH, SLC7A11, PTN, TMEM132C, EBF1, PAM, ZEB1, ITGA8, MGP, RBPMS, COL18A1, LHFPL6, THSD4, FOXP1, WWTR1, TXNIP, FRMD6, PTGDS, UTRN, LAMA2, C1R, SLC1A3, MYO10, ADAM12, MAML2, SLC16A12, MED13L, PRKAG2, CP, NTRK3, IGFBP7, ARHGAP29, TGFBR3, PDZRN3, RPL41, PLCB4, VCAN, ISLR, CACNB2, CEBPD, RORA, PTPRM, COL1A2, GPX3, RBMS3, COL11A1, CPE, VIM, IGFBP2, AEBP1, SYNE2, AKAP13, NBL1, BMP5, SH3D19, IFITM3, PHACTR2, SORBS1, NFIA, CRIM1, DCN, EPHA7, FBN1, BICC1, PARD3B, ZFHX3, HSPB1, COL4A1, LAMA4, ZIC1, CEMIP, SERPING1, USP53, KCNT2, PRELP, RBMS1, FBLN1, CDH11, C1S, SVIL, LRP1, EPS8, NR2F1, BNC2, TPM1, F3, UACA, NAV2

Column: EMS81327-supplement-Supplementary_Table_4.xlsx-OPCs-gene
Caption: RNA markers for the individual sub-clusters within the OL lineage (Fig.1d, Extended Fig.1c and **Supplementary Table4**)
Genes (397): STXBP5L, SH3D19, ZDHHC14, MMP16, MAML2, PCDH7, ANKRD44, GRID2, TIAM1, MAP2, UNC79, PDE7B, PPP3CA, RAB31, RFX3, MAPK8, PTPRJ, PTN, LDLRAD4, CST3, TSC22D1, SOS1, SNX22, SEMA3E, OLIG2, PDGFRA, ZFPM2, PCSK1N, SERPINE2, SOX2, APOE, PDZD2, PLPP3, CSPG5, FGF12, FUT9, KCNMA1, FGF14, CPLANE1, MPPED2, SLC1A3, TRIO, SAMD4A, SMOC1, PHYHIPL, ADGRL3, LHFPL6, BCAN, JMJD1C, LRRK2, ATRNL1, CTNND2, CSGALNACT1, ATP2B1, NTM, ASTN1, PRRX1, NAV1, PKM, MAPK10, ARHGEF4, DIAPH2, HIP1R, TMEM132D, CDH10, UST, DPP10, PTPRN2, NEBL, ACSL3, HS6ST3, SLC2A13, GPC6, TAOK3, ATP2B4, TNK2, KCNIP4, SLC1A2, DGKI, MARCKS, PPFIA2, FAM110B, TSPAN7, NTRK3, AKT3, SHC3, CLSTN1, SGCZ, INTS10, CCSER1, ZNF462, CTNNA2, HDAC9, VGLL4, SCN1A, TTC28, RORA, CELF1, MLLT10, IGF1R, PARD3, FBXL17, RCN2, NOL4, ABHD2, HELZ, SLC8A1, CPEB4, CDH13, ITM2C, LRRTM3, BCAS1, TANC2, CA10, ARPP21, CCDC50, SCD5, PLCB1, PRKCE, SPARCL1, SNTG1, KCNAB1, FNDC3A, OLIG1, SCN3A, MNAT1, ASAP1, TCF7L2, NCKAP1, GABRB1, FRMD4A, PDE8B, NCOA1, CSRNP3, KHDRBS3, NLGN1, BMPR2, TAFA2, NPAS3, SNAP25, NFIB, NF1, PRKCA, KLF12, HIP1, KHDRBS2, DAB1, FOXN3, CRB1, CACNA2D3, SORBS1, SGCD, CSMD2, PCDH15, SRGAP1, BICD1, RAPGEF4, LRRTM4, POU6F2, SOX5, BAALC, PID1, VCAN, DNER, XKR6, SMYD3, KCND2, PEAK1, LHFPL3, B2M, MYCBP2, NBEA, DCC, CYFIP2, KCNIP1, LIMA1, WWP2, CTTNBP2, KAT2B, PHF14, SPIDR, NFIA, PREX2, MEGF11, RIMS1, GALNT13, DTNA, STK32A, PTPRG, APC, KIAA1217, IGSF21, MKLN1, MSRA, KANSL1L, SYNE1, XKR4, LPP, ARHGAP31, NRG3, COL16A1, MAST4, FAM135A, HIVEP2, LSAMP, DPP6, HECW1, PHLDA1, SLC6A1, PDZRN4, SETD5, RGS7, ARHGAP32, CHST11, SCRG1, LUZP2, NEGR1, SORCS3, NCOA2, GRM5, PTPRT, GPM6A, NTNG1, MACF1, TNIK, CASK, R3HDM1, CEP85L, ALK, OXR1, SPATA6, AFF3, C1orf21, EPC1, TUT4, PPP1R12A, DGKB, GNAS, CPE, KAZN, NAV2, PLEKHA5, CHD7, SORCS1, TMEM132C, GRIK2, LRRC7, DBI, GRIK1, REV3L, CAMSAP2, TMEM132B, CD82, RASAL2, ADARB2, MACROD2, MDGA2, ITPR2, PTPRZ1, CNTN1, CDH2, PRKD1, JARID2, SLC24A3, MBD5, MAP3K5, SCN2A, CSMD1, TRIM9, ESRRG, RPS6KA2, ADGRB3, NRCAM, DGKG, ETV6, CACNA1A, LRRN1, NTRK2, ERC2, BRINP3, DLGAP1, NXPH1, TOX, LARGE1, TNRC6A, LRP1, PLPP4, ZMYM4, RBMS3, RALYL, SULF2, UPF3A, SPRED1, ASTN2, PDE4D, GRIA4, LRRC4C, MED13L, USP24, AGAP1, MCF2L2, PPP1R9A, ADGRG1, DSCAM, RNF150, COL9A2, KIF13A, MYO10, OPHN1, PBX1, FLRT2, GRM7, NR3C2, CHD9, THRB, BABAM2, PLPPR1, PIK3R1, SMARCA2, BTRC, CADM2, APBA2, DCLK2, FYN, DMD, SLC35F1, ERBB4, SOX6, FIGN, UNC80, RIMS2, NLGN4Y, GPR158, ARL15, PALLD, FRY, TNR, SEMA5A, TTC3, MYT1L, TRA2B, COL11A1, NRXN1, CHL1, RBFOX2, PTPRE, CDK14, FER, DISC1, DYNC2I1, GRIA2, CSMD3, CAMK2D, XYLT1, GDAP1, CELF2, CNTNAP5, EXOC4, CADPS, NOVA1, PITPNC1, MYT1, GRIA3, FMN2, MSI2, COL9A1, TMEM108, GRIK4, ZDHHC21, SHISA9, RIN2, ARNT2, CHCHD3, SEZ6L, SLC35F3, KIF26B, ZEB1, ZHX2, RUNX1T1, OPCML, GPR37L1, LRP1B, FCHSD2, NKAIN3, KANK1, LDLRAD3, SIPA1L1, EPN2, EHBP1, MLLT3, TMEM178B, BCKDHB, RAMP1, NLGN4X, HIF3A, NALF1, LRMDA
